Paper: PMC11939903
Source: Rummagene, which extracts columns of genes from supplementary tables. Genes are given as human symbols even where the study used another organism, and not in the table's order.

Column: biomolecules-15-00445.nxml-Table_1-Gene
Genes (16): ACTB, AMZ1, CDH16, CHST6, GAPDH, GRIK3, KCNMA1, KIAA1549L, KRT75, LOXL2, LYPD6, MIOX, MMP17, PADI1, SERPINE1, SFXN2
